Paper: PMC8255356
Source: Rummagene, which extracts columns of genes from supplementary tables. Genes are given as human symbols even where the study used another organism, and not in the table's order.

Column: aair-13-609-s001.xls-aair-13-609-s001-Unnamed_8
Caption: HLA-DQA1 genes are significant for asthma in the UK Biobank dataset from gene-based analysis (**Supplementary Table S1**)  Supplementary Table S1Gene-set analysis of the UK Biobank dataset
Genes (8): ERMP1, HEATR5A, HLA-DQA1, HLA-DQB1, HLA-DRA, HLA-DRB1, MLANA, NMUR2
